Paper: PMC7231024
Source: Rummagene, which extracts columns of genes from supplementary tables. Genes are given as human symbols even where the study used another organism, and not in the table's order.

Column: genes-11-00355.nxml--Associated_Genetic_Defects
Genes (16): NSD1, CHD7, WRN, DNMT3A, KAT6B, DNMT3B, MAPT, SRCAP, CDCA7, ADNP, DNMT1, ATRX, EPCAM, KDM5C, ZBTB24, HELLS
